Paper: PMC12274148
Gene lists read by software from the paper's tables and supplementary files (Rummagene). Names were converted to human gene symbols, whatever the organism studied; row order is not kept.

Column: 13253_2024_Article_603.nxml-Table_2-Gene_name
Genes (15): AHSG ANKFY1 ANTXR2 ASIC2 BATF CTNNA2 HOXC13 IBA57 MGAT5B MTERF1 PRG2 RYBP TACR2 TRHR WFDC3

Column: 13253_2024_603_MOESM1_ESM.pdf-1-Gene
Genes (15): BNIP5 CANT1 CD68 CDC14A CLIP2 CYB561A3 DGKD FOXL1 GIMAP8 HPS4 JDP2 PANK4 SLC6A16 ZKSCAN7 ZNF274

Column: 13253_2024_603_MOESM1_ESM.pdf-2-Gene
Genes (21): ARHGAP17 BCAR3 CBFA2T3 CCR6 CD34 CD82 CFAP210 DNASE1L3 FARS2 FCGR2A FTO GPR62 GTF2E2 MAD1L1 PIM1 PLXNA2 SELPLG SLC15A4 TIE1 TOP1MT TRIM46

Column: 13253_2024_603_MOESM1_ESM.pdf-3-Gene
Genes (16): BEST3 CCNY DYNC1LI2 EHD3 ETS1 FLNC KLF3 NOP53 PDE4DIP PTPN6 RGMA SCIMP SIGIRR SLC2A1 TLCD4 TRERF1

Column: 13253_2024_603_MOESM1_ESM.pdf-4-Gene
Genes (17): BANP CD55 CLIP2 COL25A1 DAB1 DNMT1 FBLN7 ITPKB LAMA3 NUP50 PATL2 RBM20 RUNX3 SIGIRR SKI SLC6A16 SMAD6

Column: 13253_2024_603_MOESM1_ESM.pdf-5-Gene
Genes (18): ABCA9 CA5A DEPDC1B KCNQ1 LAMA3 LIMD2 LMTK2 MTHFD1 MYEOV NCK2 RASA3 SIK3 SKIDA1 SLC6A16 SPOCK2 SYNE1 TSC22D4 ZNF692

Column: 13253_2024_603_MOESM1_ESM.pdf-6-Gene
Genes (14): ANAPC16 ARPP21 CCDC24 CEBPE CISH DTX1 HEMGN LRRIQ4 MACC1 MAPK1 NCF4 TAFA5 TRMT9B WIPI2
